Source: Rummagene, which extracts columns of genes from supplementary tables. Genes are given as human symbols even where the study used another organism, and not in the table's order.

Genes (5): CDK12, CSMD3, FAT3, NF1, TP53
Column: 40246_2023_Article_538.nxml--Gene
Caption: TCGA. The HGSC of patient II-2 harbored one low allelic fraction missense mutation in TP5**3**  Somatic mutations in HGSC genesa identified in HGSC samples of patients with endometriosis and HGSCTP53NF1CSMD3CDK12FAT3

Paper: PMC10546785
